Paper: PMC8338889 (part 3 of 4)
Source: Rummagene, which extracts columns of genes from supplementary tables. Genes are given as human symbols even where the study used another organism, and not in the table's order.

Column: can-21-0791_supplementary_table_16_suppst16.xlsx-Supp_Table_16-Gene
Caption: Click here for additional data file
Genes (1149): AARD, AASDHPPT, ABCG2, ABCG4, ABHD15, ABLIM2, ACADSB, ACP7, ACR, ACSBG2, ACTMAP, ACTN3, ACTN4, ADAM18, ADAM21, ADAMTS19, ADAMTS20, ADCY5, ADD1, ADGRE3, ADH4, ADIPOR1, AGBL1, AGBL4, AGMO, AGRP, AGT, AHSP, AIRE, AK7, AK9, AKAP13, AKAP3, AKT2, AKT3, ALG10, ALG1L2, ALG9, ALK, ALPL, ALX3, AMHR2, AMPD1, ANAPC10, ANAPC5, ANGPTL7, ANKDD1B, ANKK1, ANXA9, APIP, APOA1, APOH, APPBP2, ARHGAP45, ARHGEF33, ARL6IP4, ARMC7, ARMH4, ASB18, ASCC1, ASCL1, ASCL2, ASIC2, ASIP, ASPNAT, ASXL1, ATAD2, ATG101, ATG4C, ATG5, ATP12A, ATP13A5, ATP23, ATP2B2, ATP6V1G3, AVIL, AZIN1, BACH1, BACH2, BATF3, BCAS2, BCAS3, BCL2L14, BCO1, BEAN1, BEND3, BEST2, BGLAP, BIK, BMAL1, BMP8A, BNIPL, BORCS5, BPIFB4, BRD7, BRIP1, BTBD10, BYSL, C10orf105, C10orf88, C11orf21, C11orf42, C11orf65, C11orf86, C11orf97, C12orf42, C12orf60, C17orf78, C19orf38, C1QTNF4, C1orf122, C20orf141, C20orf144, C5AR1, C6orf118, C8G, C9orf43, CA4, CA5A, CABP1, CABP4, CACNB1, CALHM3, CALHM4, CAMK1G, CAMK2A, CAMKK2, CAND1, CAPN13, CAPZA2, CARD18, CARNS1, CARS2, CASC3, CASR, CATSPERD, CATSPERZ, CAV3, CBX3, CCDC170, CCDC175, CCDC187, CCDC192, CCDC196, CCDC30, CCDC34, CCDC38, CCDC42, CCDC6, CCDC62, CCDC69, CCDC81, CCER1, CCER2, CCL13, CCL15, CCL18, CCND3, CCS, CCT2, CD244, CD27, CD3G, CDC123, CDC20B, CDC37, CDC42, CDC6, CDK12, CDK4, CDK5RAP3, CDKN1C, CDKN2D, CDNF, CDRT15, CEACAM16, CELA3B, CELSR2, CEP128, CEP290, CEP295, CER1, CETP, CFAP54, CFAP68, CHADL, CHCHD1, CHCHD6, CHCT1, CHD9, CHRDL2, CHRNA4, CHRNA6, CHTOP, CISD3, CKM, CLCA2, CLCNKA, CLCNKB, CLEC18A, CLPTM1, CLSTN2, CLTC, CNNM4, CNOT2, CNTF, COL14A1, COL22A1, COL4A3, COL9A2, COLEC10, COLQ, COMMD3, COMMD9, COPS5, COPZ1, COQ8B, COX10, COX4I2, CPM, CPNE4, CPNE9, CPSF4L, CPSF6, CRABP1, CRCT1, CREBL2, CRLF1, CRTC2, CSDE1, CSF3, CSPG5, CSPP1, CTAG2, CTDSP2, CTNNB1, CTNNBL1, CTXND2, CUL5, CUZD1, CWC25, CWF19L2, CXCL17, CXCR6, CYB5R1, CYP27B1, CYP2A6, CYP39A1, CYP3A7, DACH2, DAND5, DCAF7, DCD, DCLK3, DCLRE1C, DCPH1, DCTN2, DDIT3, DDX1, DDX10, DEDD, DEFB123, DENND4A, DENND4B, DENND6B, DENR, DEPTOR, DERL1, DEUP1, DGAT2, DHRS7C, DHX37, DHX57, DKC1, DLAT, DMRTA2, DMRTC1B, DNAAF11, DNAH17, DNAH2, DNAH7, DNAI2, DNM1L, DPRX, DRC1, DRC11, DRD2, DRD4, DRG2, DSC1, DSG1, DUSP16, DYNC2H1, DYNLRB1, DYNLRB2, DYNLT4, DYRK2, DYRK4, DYTN, ECH1, EEF1AKMT3, EFCAB3, EFS, EGLN2, EIF3G, EIF3H, EIF3K, ELAPOR1, ELOC, EML5, EMSY, ENAM, ENKUR, ENPP6, ENSA, ENTPD5, ENTR1, EPHX3, EPN3, ERBB2, ERG, ERICH5, ERVV-1, ERVV-2, ESR1, ETFRF1, EVX1, EXO5, EXOC3L2, EYS, F2RL3, FAAP20, FADS6, FAM131C, FAM133B, FAM186B, FAM209B, FAM24A, FAM24B, FAM3B, FAR1, FBL, FBXL20, FBXO47, FBXW8, FCER1A, FCGBP, FDXACB1, FER1L6, FERRY3, FETUB, FEV, FGF18, FGF23, FGFR1OP2, FGFR2, FGFR3, FLI1, FNTA, FOLR2, FOXA1, FOXJ3, FOXO1, FOXR1, FOXR2, FOXS1, FPR2, FREM1, FRRS1L, FRS2, FRS3, FXYD7, FZD4, G6PD, GAB3, GALNT8, GARIN2, GARIN4, GAST, GCLC, GCM1, GDF3, GFY, GIT1, GJA10, GLI1, GLIPR1L1, GLP1R, GLRA1, GLRA2, GLT8D1, GLYAT, GNG14, GOLGA6D, GOLPH3L, GON7, GOSR1, GP1BA, GPN1, GPR179, GPR183, GPR20, GPR37L1, GPR62, GPR63, GPR78, GPRIN3, GRB7, GRIA4, GRID2, GRK4, GRM5, GRM7, GSDMB, GSS, GTPBP10, GTPBP2, GUCA1B, GUCY1A2, GVQW3, HACD4, HAO2, HCAR2, HDAC7, HELB, HEYL, HHLA1, HIBCH, HIVEP3, HM13, HNF1A, HOATZ, HORMAD2, HPCAL4, HPN, HPSE2, HS3ST3A1, HS3ST3B1, HS6ST3, HSD17B10, HSD17B3, HSDL1, HSPA14, HSPB2, HTR1F, HTR2B, HYDIN, ICAM4, ICAM5, IDI2, IGHMBP2, IGLL1, IGSF23, IKZF5, IL10RA, IL26, ILF2, IMPA1, INHBC, INPP5F, INSL3, INTS13, INTS2, INTS3, IPMK, IQSEC3, IRF2BPL, ISM2, ITCH, ITGB7, ITIH2, JAK2, JCHAIN, JPH4, JTB, KANK4, KANSL2, KASH5, KAT7, KATNIP, KBTBD3, KCNA7, KCNC2, KCNC3, KCNH3, KCNH6, KCNJ10, KCNMB4, KCNV1, KCTD2, KDM2B, KDM5C, KERA, KIF6, KLHL11, KLHL31, KLHL35, KLK7, KNTC1, KPNA7, KRAS, KRI1, KRT1, KRT14, KRT15, KRT16, KRT17, KRT2, KRT3, KRT36, KRT4, KRT5, KRT6A, KRT6B, KRT6C, KRT75, KRT77, KRT84, KRT9, LAGE3, LBHD2, LBP, LCN12, LCT, LDLRAD1, LEMD3, LEUTX, LGALS7, LGALS7B, LHFPL3, LHFPL4, LIN28B, LIN7C, LLPH, LMOD2, LRFN1, LRP4, LRP6, LRRC37A3, LRRC39, LRRC3B, LRRC52, LRRC71, LSM3, LST1, LTA4H, LYLDT1, LYPD5, LYZL1, MACF1, MACROD2, MAD1L1, MAD2L1BP, MAGI2, MAJIN, MAK16, MALRD1, MANSC1, MAP3K10, MAST1, MBD6, MCL1, MCRS1, MDM2, MED1, MED13, MED20, MED21, MED24, MED29, MEN1, MEOX2, METTL1, MFSD2A, MIEN1, MIP, MLEC, MLIP, MLLT10, MMEL1, MMP1, MMP19, MMP20, MMP3, MOAP1, MOGAT2, MORN1, MPHOSPH9, MPL, MRGPRE, MRGPRG, MRM2, MROH7, MRPL10, MRPL11, MRPL13, MRPL21, MRPL27, MRPL33, MRPL4, MRPL45, MRPL58, MRPS10, MRPS12, MRPS17, MRPS18A, MS4A12, MSL1, MTBP, MTF2, MTRF1, MTRFR, MTSS1, MYCL, MYCN, MYH6, MYL10, MYL3, MYL6, MYLK3, MYMX, MYO15A, MYOC, MYPOP, MYRFL, MYRIP, MYT1L, NACA, NANOG, NAV3, NAXD, NBAS, NBN, NCAN, NCCRP1, NCOA3, NCOR1, NDST3, NDUFA2, NDUFA9, NDUFAF6, NDUFB9, NDUFS8, NECAB2, NELFA, NEURL1, NEUROD2, NFKBIB, NHERF4, NHLH1, NICOL1, NIT1, NKD1, NLK, NLRX1, NME2, NOL12, NOL4, NOS2, NOX3, NPFFR1, NPTX2, NPVF, NPY5R, NR1H4, NR1I3, NRAS, NRBP1, NRIP2, NSD2, NT5C1A, NTAQ1, NTM, NTRK1, NUDT5, NUF2, NUP107, NUP210L, NUP214, NUTM1, NXPE2, NXPH3, OARD1, OC90, OCM, ODAD2, ODAD3, ODAD4, ODF1, OGFOD2, OPN1MW, OPN1MW2, OPN1SW, OPRD1, OR10H1, OR51M1, OR5B12, OR5B2, OR6C6, OR7G3, ORMDL3, OS9, OSBPL5, OTOA, OTOF, P2RX1, P3H4, PABPC4, PABPN1L, PACRG, PACSIN1, PADI6, PAF1, PAK4, PANK4, PARD6B, PARP11, PAX3, PAX7, PBX1, PDE6A, PDE6G, PDHX, PDIA4, PDILT, PDK1, PDSS2, PELI3, PEX10, PFDN2, PFKFB1, PGAP3, PHB1, PHF8, PIERCE2, PIGBOS1, PIH1D2, PIP4K2C, PIWIL2, PKD1L1, PLA1A, PLA2G1B, PLA2G5, PLAC9, PLAGL2, PLCD4, PLCH2, PLEKHD1, PLEKHG2, PLVAP, PM20D1, PMP2, PMPCA, PNMT, PNPLA7, PNPO, POFUT1, POFUT3, POLDIP2, POU2F2, POU5F1B, PPAN, PPFIA4, PPIE, PPM1B, PPM1D, PPP1CA, PPP1R12B, PPP1R1B, PPP4R3B, PPP6R3, PPT1, PRAC1, PRAC2, PRDM7, PREX1, PRIM2, PRKN, PRMT8, PRPF40B, PRR15L, PRR19, PRX, PSD2, PSMA1, PSMB3, PSMC4, PSMD6, PSTK, PTCH1, PTCH2, PTGER1, PTGES3, PTH1R, PTPRR, PTX4, PYY, QRSL1, R3HDML, RAB21, RAB4B, RAD51AP1, RAD51C, RAD9B, RAET1L, RAP1B, RAPGEF3, RAPGEFL1, RARA, RASD2, RASGRP4, RASL12, RAVER1, RBKS, RBL2, RBM44, REC114, RELA, RER1, RETREG3, RFPL4B, RGL4, RHBG, RHD, RIBC1, RLF, RMND1, RNF139, RNF17, RNF34, RNFT1, RPL19, RPL23, RPL7, RPP38, RPS16, RPS3, RPS6KB1, RPS6KB2, RPTN, RRAS2, RSPH9, RSPO3, RSRC2, RTBDN, RTN4IP1, RUNX1T1, RXFP4, RXYLT1, RYR1, S100A7A, SAMD4B, SARS2, SAYSD1, SBK2, SBK3, SBNO1, SCAND1, SCNM1, SCNN1B, SCNN1G, SCUBE2, SDCCAG8, SDHC, SDS, SEC14L5, SEC16A, SEC61G, SERPINA12, SERTM1, SETDB1, SEZ6, SFTPA1, SFTPA2, SFXN4, SH2D6, SHC4, SHD, SHISA7, SHKBP1, SIKE1, SIRT2, SIRT4, SLAMF8, SLC10A5, SLC12A1, SLC13A2, SLC1A2, SLC24A2, SLC24A4, SLC25A34, SLC27A3, SLC2A4, SLC2A7, SLC30A7, SLC35B1, SLC35E3, SLC35F4, SLC36A2, SLC39A1, SLC45A1, SLC46A1, SLC47A2, SLC48A1, SLC4A1AP, SLC7A14, SLC7A9, SLC9A9, SLC9B1, SLCO2B1, SLMAP, SMAP2, SMC1A, SMCO1, SMCO2, SMCP, SMIM12, SMIM35, SMIM5, SMTNL1, SMUG1, SMYD2, SNAP91, SNAPIN, SNX11, SNX16, SOAT2, SOBP, SOST, SOX10, SOX8, SP2, SPACA3, SPATA31F3, SPATA32, SPATA46, SPINK2, SPINK4, SPMIP2, SPMIP8, SPOP, SQLE, SS18, SSX2, SSX3, STAB1, STAC2, STAC3, STAM, STARD3, STEAP2, STMND1, STRA8, SULF2, SULT6B1, SUPT5H, SUV39H2, SYMPK, SYT16, SYT5, SYT9, TAC3, TAC4, TACC3, TACO1, TAF2, TAF8, TANGO6, TARS2, TAS1R1, TATDN1, TBC1D15, TBC1D31, TBC1D3F, TBK1, TBX10, TCAP, TCF24, TCF3, TCHHL1, TDRD1, TDRD12, TENM4, TERB1, TERB2, TEX14, TEX52, TFAP2E, TFEC, TFF1, TG, THAP12, THAP2, THOC7, TIE1, TIGAR, TIMM23, TIMM50, TKTL1, TLK2, TM9SF4, TMEM117, TMEM132B, TMEM135, TMEM151B, TMEM175, TMEM212, TMEM65, TMEM70, TMEM89, TMIGD1, TMIGD2, TMIGD3, TMPRSS2, TMPRSS5, TMPRSS6, TMTC3, TNFSF11, TNR, TOB1, TOGARAM2, TOMM40L, TP53INP2, TP63, TPBGL, TPCN2, TPD52L3, TRAF6, TRDN, TREH, TRERF1, TRHDE, TRHR, TRIM33, TRIM37, TRIM54, TRIT1, TRNAU1AP, TRPM5, TRPM7, TRPM8, TSFM, TSLIG3C, TSNAXIP1, TSPAN11, TSPAN31, TSPAN32, TTC19, TTC28, TTC34, TTC6, TTC8, TTC9B, TTI2, TTR, TTYH1, TUBA3D, TUBD1, TYK2, TYW2, UBE2I, UBE2W, UBE2Z, UBL4A, UBR5, UFC1, UNC13C, UNC80, UPB1, UPK1B, UPP2, UQCC4, UROC1, USH1G, USP1, USP28, USP32, USP34, USP44, UTP3, UVRAG, VASH2, VAX1, VMP1, VPREB3, VSTM2A, VSTM2L, VTI1A, VTN, VWA3B, VWA8, VWC2, VWF, VXN, WASHC5, WDR11, WDR38, WDR55, WDR88, WFDC10B, WFIKKN2, WIF1, WIPF2, WNT11, XCR1, XKR3, XPOT, XRRA1, XYLT2, YEATS4, YIF1A, YPEL2, YRDC, ZBTB24, ZBTB39, ZC2HC1A, ZCCHC8, ZDHHC21, ZFAND1, ZFHX2, ZFP2, ZFP69, ZFP69B, ZFR2, ZFYVE28, ZGLP1, ZHX1, ZMPSTE24, ZMYND12, ZNF18, ZNF283, ZNF286A, ZNF404, ZNF454, ZNF473, ZNF490, ZNF491, ZNF516, ZNF546, ZNF572, ZNF684, ZNF691, ZNF704, ZNF709, ZNF780A, ZNF780B, ZPBP2, ZSWIM7, ZW10

Column: can-21-0791_supplementary_table_12_suppst12.xlsx-Supp_Table_12-dependency
Caption: Click here for additional data file
Genes (415): AARD, ABCD1, ABHD15, ABL1, ACADSB, ACADVL, ACAP1, ACKR5, ACP7, ACTRT3, ACVR1B, ADAMTSL4, AFDN, AFF3, AGAP2, AJUBA, ALK, ALKBH5, AMHR2, ANO1, ANP32E, AP1G1, APBA2, APIP, APLP1, APOBEC2, APOC1, APOC2, APOC4, APPBP2, ARHGAP33, ARHGEF25, ARL10, ARL5C, ARL6IP4, ARMH4, ASIC2, ATG4D, ATP9A, ATPAF2, AVIL, BAG6, BATF3, BCAS3, BCAS4, BCL2, BCL6, BCR, BEST3, BMPR1B, BORCS7, C11orf68, C1orf216, C2CD4D, C2orf69, CA3, CABP4, CACNB1, CALCB, CATSPER1, CBFA2T3, CBLC, CCDC3, CCDC62, CCDC71, CDK2AP2, CEBPE, CER1, CFAP300, CFAP68, CHMP4C, CIC, CIMIP2B, CISD3, CLCN7, CNBD2, CNIH2, COXFA4L2, CPM, CPT1A, CRADD, CRTC1, CRTC3, CYB561, CYP27B1, DCAF5, DCAKD, DDIT3, DESI1, DHX40, DIXDC1, DLX3, DNAH2, DNAJB1, DNAJC30, DNASE2, DOT1L, DRC3, DRG2, DTX3, DYRK1B, EBF1, ECEL1, ECM1, ECSIT, EEF1AKMT3, EML4, EMSY, ENPP2, ENTREP3, ERBB2, ERG, ESR1, ESRP1, FAM186B, FAM187B, FAM193B, FAM78A, FAM89B, FBXO47, FFAR1, FFAR2, FGFR2, FGFR3, FJX1, FKBP10, FLI1, FLVCR1, FNDC4, FOSL2, FOXA1, FOXO1, FOXR1, FRS3, FUT2, GAB3, GAL, GCFC2, GDPD1, GIT2, GLI1, GLIS2, GMFG, GNG2, GNS, GOLGA6D, GOLPH3L, GPR179, GRK4, GSDMB, GSTP1, HAO2, HDAC11, HEXIM2, HID1, HIPK4, HNF1A, HOXB9, HOXC11, HOXC13, HOXC4, HOXC5, HOXC6, HOXC8, HSPA6, ID4, IFT140, IFT172, IGFL3, IGFLR1, IGHMBP2, INHBC, INHBE, IQGAP1, IREB2, IRF6, IRX3, ITGA3, IZUMO1, JAK3, JUP, KAT6A, KBTBD3, KCNH3, KCNK13, KCTD2, KCTD21, KIF5A, KMT2A, KRABD2, KRTAP10-11, KRTAP10-8, LASP1, LAYN, LDLRAD3, LGALS14, LIMD2, LIN37, LLGL1, LRFN1, LRFN3, LRFN4, LRP5, LRRC3C, LSMEM2, LYZ, MACF1, MAG, MAML2, MAP2K1, MGAT2, MIEF2, MIEN1, MLLT1, MORC2, MORN4, MPDU1, MRC2, MROH7, MSRB2, MSRB3, MTA2, MTDH, MTSS1, MYCL, MYCN, MYH14, MYH7B, MYO15A, MYO1A, MYO9B, NAB2, NAPSA, NAT8, NCCRP1, NEK2, NENF, NEU1, NEUROD2, NFE2, NFE2L1, NFIB, NIPSNAP3B, NMRAL1, NT5C, NUDT8, NUTM1, OARD1, OAZ1, ODAD1, ODF1, OS9, OTOP2, P2RX4, P3H4, P4HA3, PACS2, PAFAH1B2, PAMR1, PAN2, PARD6B, PAX3, PAX7, PCGF2, PDHB, PDHX, PEX13, PGLYRP1, PHF8, PIERCE2, PIGW, PIK3CB, PITPNM1, PLD3, PLTP, PML, PNMT, PNPO, PPM1E, PPM1G, PPP1R13L, PPP1R1B, PPP1R37, PPP1R3A, PPP3CA, PPP5C, PPTC7, PRDX2, PRKCE, PRR12, PRX, PSMC3IP, PTCHD3, PTGES3, PTOV1, R3HDM2, RAB25, RAB4B, RAB5C, RANBP10, RARA, RARG, RASSF8, RASSF9, RBM4B, RCOR2, RETNLB, RFLNA, RFX1, RHBDL3, RHOD, RILPL2, RIPOR3, RNF10, RNF139, RNFT1, RPS6KC1, RUNX1, RUNX1T1, RYR1, SAXO6, SCAF1, SCAND1, SCLY, SDF2, SEC24A, SERTAD3, SGCA, SH3BP1, SHISA5, SHMT2, SIRT4, SKA2, SKAP1, SLC17A7, SLC20A2, SLC29A2, SLC35E3, SLC4A1AP, SLTM, SMCR8, SMIM12, SMIM7, SNX16, SOCS7, SOX5, SPEF1, SPTAN1, SPTBN4, SRSF9, SS18, STAC3, STARD3, STAT2, STRN3, SUB1, SUZ12, SWT1, SYCN, SYNE4, SYNRG, SYT11, SYT12, TATDN3, TBC1D9B, TBX18, TCAP, TESMIN, TEX14, THRA, THRAP3, TIMM50, TMEM134, TMEM147, TMEM183A, TMEM205, TMEM38B, TOP3B, TP53, TP63, TRAF3IP3, TRAF4, TRAF6, TRHDE, TRIM44, TRMT61B, TROAP, TSKU, TSLIG3C, TSPAN31, TTC39A, TYRP1, TYW2, U2AF1L4, UBE2G1, UBFD1, UCK1, UPK1A, UPK2, VPS37B, VPS53, WBP2NL, WFDC8, WNT16, WNT7A, WSB2, ZC3H7A, ZFAND1, ZFP36, ZNF425, ZNF512, ZNF69, ZNF780B, ZPBP2, ZSWIM7

Column: can-21-0791_supplementary_table_12_suppst12.xlsx-Supp_Table_12-left_gene
Caption: Click here for additional data file
Genes (313): ACLY, ACOT8, ACSS2, ACTN4, ACVR1B, ADAMTS20, ADGRG5, AGAP2, AHCYL1, AKT3, ALG9, AMOTL1, ANKS1A, ANP32E, AP1G1, APBA2, ARHGAP4, ARHGEF2, ARID4B, ARMC7, ASAP1, ASH1L, ATF1, ATF3, ATF7, ATP1A1, ATP5F1B, ATXN2, BABAM2, BAG6, BAZ2A, BBX, BCAP31, BCAS3, BCAS4, BCL2, BCR, BEST3, BICDL1, BRD4, BUD23, C11orf24, CAB39, CAMK1D, CAPS2, CBL, CCNE2, CCNT1, CCS, CCT2, CDCA5, CELF2, CEP170B, CEP290, CHD6, CHLSN, CIITA, CIT, CLASRP, CORO1B, CORO1C, CORO7, CPSF6, CRADD, CRAMP1, CRTC1, CTDNEP1, CTDSP2, DCAF7, DDA1, DDX6, DNAAF9, DPH1, DPP3, DZIP1L, EEF1AKMT3, EFTUD2, EGLN2, EIF2B1, EIF3H, EML4, EML5, EMSY, EPS15L1, ERBB2, ESR1, ETV6, EWSR1, EZH2, FADD, FAF1, FAF2, FAM117A, FAM24B, FAM76B, FBN2, FBXL12, FBXL20, FGFR2, FGFR3, FLOT2, FOXP2, FREM1, FRS2, FTO, FUZ, GAB3, GCN1, GNS, GOLPH3, GRK4, GRWD1, HDAC1, HJURP, HPN, IGH, IGHMBP2, IKBKB, IP6K1, IQGAP1, JCHAIN, KANSL1, KAT5, KIF1C, KMT2A, KNTC1, KRAS, LAMB2, LASP1, LCLAT1, LDLRAD3, LEMD3, LITAF, LIX1L, LRRC37A2, MAEA, MAP2K2, MAP3K3, MAP7D1, MDM2, MED1, MED13, MED13L, MFSD2A, MMP16, MOB1A, MRC2, MRPL21, MRPL33, MSRB3, MST1, MTDH, MTSS1, MYCN, MYNN, MYO15B, NADSYN1, NAP1L1, NCOA3, NDUFAF6, NEGR1, NEMP1, NF1, NFE2L1, NGRN, NIN, NME6, NPEPPS, NR1H2, NSD2, NSUN4, NUF2, NUP107, NUP210, NUP214, OAZ1, OLA1, OS9, PACS1, PAFAH1B2, PAK4, PAX3, PAX7, PCNX1, PHAF1, PHF8, PIEZO1, PIGG, PIP4K2A, PLEC, PLEKHF1, PLEKHS1, PML, POGZ, POLE4, POMK, PPM1G, PPP1R12B, PPP1R13L, PPP3CA, PPP5C, PPP6R3, PRPSAP2, PSMA1, PTGES3, PTPRCAP, PXK, R3HDM2, RAD51B, RAD9A, RAI1, RAPGEF5, RARA, RBM14, RBM4, RELA, REV1, RFX7, RLF, RNF10, RNF139, RNF169, RNF41, ROCK2, RPRD2, RPS25, RPS6KB1, RPS6KC1, RUNX1, SAMD4B, SARNP, SENP3, SIK2, SIN3A, SLC16A7, SLC26A6, SLC35E3, SLC35E4, SLC35F4, SLC44A2, SMARCA4, SMG6, SMIM12, SNRNP35, SNRNP70, SOCS5, SOX5, SPAG9, SPTBN2, SQSTM1, SRGAP1, SS18, SSR2, STARD3, STAT3, STRN3, SYNE1, SYNRG, TANC2, TATDN1, TBC1D13, TBC1D30, TBL1XR1, TBX18, TERT, TEX2, THADA, THAP12, THRA, TIMELESS, TKTL1, TLK2, TMEM25, TMEM38B, TMPRSS2, TNPO2, TOM1L2, TOP3B, TRAF4, TRHDE, TRIOBP, TRIT1, TSFM, TTC12, TTC6, TUBD1, UCK1, UPF2, UQCC1, USP32, USP34, USP7, UVRAG, VPS53, WARS2, WBP1L, XPR1, XRCC6, XRRA1, YAP1, YIPF1, ZBTB2, ZDHHC17, ZFYVE27, ZHX1, ZMYM6, ZNF438, ZNF443, ZNF461, ZNF57, ZNF706, ZNG1F, ZWILCH

Column: can-21-0791_supplementary_table_12_suppst12.xlsx-Supp_Table_12-right_gene
Caption: Click here for additional data file
Genes (331): ABHD12B, ABL1, ACADSB, ACLY, ACSS3, ADAMTS20, ADGRG5, AFDN, AFF1, AFF3, AGBL4, AHCY, ALK, ANAPC5, ANGPT1, ANO1, ARHGAP9, ARL10, ARMH3, ARPP19, ASIC2, ATF6, ATP13A5, ATXN7, AVIL, BCAS3, BCL6, BEST2, C10orf88, C12orf56, C12orf60, C17orf75, C19orf44, C19orf47, C19orf81, C2orf69, C5orf24, CA3, CA4, CABP1, CALCOCO1, CAMKK2, CAMKV, CAPN13, CARM1, CARNS1, CAVIN1, CCDC170, CCDC3, CCDC42, CCS, CD244, CD37, CD44, CDK12, CHMP4C, CHRDL2, CHRNA5, CIC, CLIP3, CLIP4, CLTC, CNOT2, COL14A1, COX10, CPM, CTDSP2, CTSW, CWC25, CWF19L2, CYP2A7, CYYR1, DDR2, DDX10, DDX42, DDX46, DEPTOR, DIAPH3, DLG2, DLGAP3, DNAH2, DNAI2, DNM2, EBF1, ECH1, EEF1AKMT3, EIF3M, EIF4E2, EMSY, ENKD1, ERBB2, ERCC1, ERG, ERI3, ERN1, ETFRF1, ETV6, EVX1, EXT2, FAM174B, FAM24A, FBLN2, FCGBP, FLI1, FLNA, FLNB, FMNL2, FMNL3, FOXN3, FOXO1, FOXR1, FRS2, FZD4, GAB2, GALNS, GAST, GGA1, GOLPH3L, GPC5, GPN1, GRIN2D, GRK4, GRM5, GSDMA, GSDMB, GTPBP3, GVQW3, HDAC5, HHAT, HK2, HMX2, HNRNPC, HOOK3, HSD17B14, ICAM2, IGH, IGHMBP2, IKZF3, IL22, IL23A, IL26, JRKL, JUP, KCNH1, KIF5A, KITLG, KMT5A, LARP4, LASP1, LEMD3, LEUTX, LMNTD1, LMTK3, LRMDA, LRP5, LRRC37A3, LRRFIP1, LYZ, MACROD1, MAML1, MAML2, MAP2K1, MAP3K14, MAP3K3, MAP3K5, MBD6, MBOAT1, MECP2, MED27, MINK1, MIPOL1, MKX, MLLT1, MLLT3, MPDZ, MPP1, MPP7, MRC2, MSRB2, MTA3, MYCL, MYEOV, MYO15A, NAALADL2, NBR1, NCCRP1, NCOR1, NDUFAF6, NEBL, NECAB2, NFE2, NMRAL1, NR4A1, NSD2, NTF4, NUP107, NUTM1, OARD1, OR5B12, OS9, PACS1, PALM3, PARP8, PCNX3, PDK2, PDLIM5, PHF20, PKIA, PLA2G1B, PLPPR2, PLXDC1, PNPO, POP5, POU5F1B, PPFIA3, PPIE, PPP1CC, PRDM7, PREPL, PRIM1, PRKAG1, PRKAR2A, PRKD2, PSTK, PTGES3, PTPA, PYM1, RAD51C, RAD9B, RARA, RASIP1, RASSF9, RBFOX1, RBM39, RBM44, RFC5, RFLNA, RFX1, RFX2, RIPOR3, RIT1, RMDN1, RNASEH2C, RNF111, RNF139, RNF41, RPP38, RPS15A, RPS6KB2, RUNX1, RUNX1T1, RUVBL2, SAXO6, SCNN1B, SEMA3A, SERTAD2, SEZ6, SF3A2, SIK2, SIRT4, SKAP1, SLC16A5, SLC2A4, SLC3A2, SLC44A4, SLC46A1, SLC61A1, SLC6A6, SLC7A8, SLCO2B1, SMG5, SMURF2, SNX17, SOS2, SOX5, SPOP, SSX1, SSX2, SUFU, TAC4, TACC3, TAF2, TANC2, TBK1, TBX10, TCF20, TECTA, TESMIN, TFDP2, TLK2, TMBIM6, TMEM59, TOMM6, TP53, TP53I13, TP63, TRAT1, TRHR, TRIM9, TRMT1L, TSFM, TSPAN31, TSPAN8, TSPEAR, UBR5, ULBP1, UNC13B, UNC5A, UNC5C, UQCC2, USP34, USP44, VASP, WIPF2, WNT16, WNT7A, WRAP53, XKR3, YEATS4, ZC3H7A, ZCCHC8, ZDHHC24, ZFC3H1, ZFP64, ZMYND8, ZNF483, ZNF541, ZNF570, ZNF687, ZNF710, ZNF821

Column: can-21-0791_supplementary_table_3_suppst3.xlsx-Supp_Table_3-gene
Caption: Click here for additional data file
Genes (1222): AAK1, AASS, ABCC5, ABCE1, ABHD11, ABHD8, ACOT12, ACOT8, ACP5, ACSF2, ACSL5, ACTR10, ACY3, ADAMDEC1, ADAMTS3, ADAMTS9, ADAT3, ADCYAP1, ADGRG7, ADHFE1, ADRA2A, ADSL, AFAP1, AGBL4, AGMO, AGO3, AIF1L, AIFM2, AKIP1, AKR1A1, AKR1B1, AKR1D1, AKTIP, ALDH3B2, ALDH4A1, ALDH7A1, ALDOC, ALPK2, ALS2CL, AMDHD1, ANGPTL5, ANK3, ANKFN1, ANKRA2, ANKRD36C, ANKRD54, ANKRD66, ANO8, AP1B1, AP1M1, AP1S2, AP4M1, APEH, APELA, APH1A, APMAP, APOOL, APPL2, ARFIP1, ARGLU1, ARHGAP21, ARHGAP36, ARHGAP6, ARHGEF10L, ARHGEF15, ARHGEF5, ARIH2, ARL1, ARL4D, ARL8A, ARMC1, ARMCX4, ARMH3, ARPC5, ASAH1, ASB11, ASB7, ASCL3, ASCL4, ASIP, ASPH, ATAD5, ATF1, ATF4, ATF5, ATP1B2, ATP2B1, ATP5F1B, ATP5IF1, ATP6AP2, ATP6V0D1, ATP8A2, ATXN1, ATXN3, ATXN7, AVL9, B3GALT2, B3GLCT, B3GNT6, B4GALT1, B4GAT1, BAIAP3, BBLN, BCCIP, BDNF, BEX4, BHMT2, BLOC1S1, BMP8B, BNIP2, BORA, BRMS1, BTBD8, BTD, BTG3, BTG4, BZW1, C11orf16, C11orf97, C16orf78, C19orf44, C1RL, C1orf174, C2orf66, C3orf52, C5AR1, C6orf132, C7orf25, C8orf76, CA11, CA14, CA5A, CACNA1C, CACNA2D2, CACNA2D4, CACNB3, CADM3, CALCOCO1, CALCOCO2, CALML4, CALN1, CAMK2G, CAMP, CANT1, CAP1, CAPN2, CAPNS1, CARD9, CARM1, CARMIL3, CASK, CASP8AP2, CATSPERD, CATSPERE, CBR1, CBX2, CCDC121, CCDC170, CCDC174, CCDC85A, CCDC88B, CCDC97, CCK, CCKBR, CCL19, CCL21, CCNG1, CCNO, CCR10, CCR6, CCR9, CCT5, CD248, CD33, CD5L, CD63, CDC23, CDC27, CDC50B, CDCA7, CDH18, CDIN1, CDIP1, CDK10, CDK15, CDK5RAP1, CELF6, CENPS, CENPS-CORT, CEP126, CEP170, CEP250, CEP57, CETN3, CFHR1, CHERP, CHPF2, CHRM5, CHRNA4, CHST14, CHST4, CIB1, CIDEA, CILP2, CIZ1, CKB, CLDN7, CLEC16A, CLEC2D, CLEC3B, CLEC6A, CLIC5, CLN6, CMBL, CMPK2, CMSS1, CNEP1R1, CNGA2, CNIH1, CNOT11, CNOT4, CNOT7, CNPY4, CNTNAP1, COA6, COG5, COL23A1, COL6A2, COL9A1, COPB1, COPS6, COPS9, COQ9, CORT, COX4I1, COX7A2, CPLX4, CPNE6, CRB3, CRHR2, CROT, CRYBG1, CRYZ, CRYZL2P-SEC16B, CSNK1G1, CST7, CST9L, CT45A10, CT47A1, CT47A2, CT47A3, CT47A4, CT47A5, CT47A6, CT47A7, CT47A8, CTBP2, CTIF, CTSG, CTSH, CUL2, CXCL12, CXCR1, CYBA, CYP21A2, CYP26A1, CYP26C1, CYP4F3, CYP4F8, CYP8B1, CYSTM1, DAXX, DAZL, DBF4B, DBP, DCAF4L1, DCAF8L2, DCLRE1B, DCP1B, DCPS, DCT, DCTD, DCTN6, DCUN1D5, DDA1, DDX18, DDX19B, DDX21, DDX23, DDX47, DDX59, DEFB113, DEFB114, DEFB123, DENND1C, DERL2, DERL3, DEXI, DFFA, DHX29, DHX38, DHX9, DMPK, DMRT2, DMRTA1, DMRTC1, DMRTC2, DNAAF10, DNAI2, DNAJB12, DNAJC16, DNAJC18, DNAJC2, DNLZ, DNM1, DNMT3A, DOCK9, DOK4, DPPA5, DRC11, DUOX1, DUOXA1, DUOXA2, DUSP28, DYNC1I1, DYNLRB2, DYNLT2, DZIP1L, EAPP, EFCAB10, EFCAB8, EFHD1, EGFLAM, EID2, EID2B, EIF1, EIF3A, EIF3D, ELAVL1, ELF5, ELL3, EMC8, ENDOD1, ENDOU, EPHA3, EPS8L1, ERC1, ERCC8, ERG, ERLEC1, ERMARD, ERN2, ESCO2, ETFRF1, ETV3, EVPLL, EVX2, EXOC8, EXOSC8, EXTL1, F2, F8, FAAH, FAM114A1, FAM114A2, FAM161A, FAM162A, FAM168A, FAM194C, FAM20A, FAM24B, FAM32A, FAM91A1, FAM9A, FARSA, FASTKD3, FATE1, FAXC, FBP2, FBXO10, FBXO7, FECH, FEZF2, FGA, FGB, FGF16, FGFBP3, FH, FHL3, FHL5, FILIP1L, FMC1, FMC1-LUC7L2, FMN2, FNDC3A, FOSB, FOXJ3, FOXO3, FOXRED2, FRA10AC1, FRAT2, FSHB, FTSJ3, FUCA2, FUT4, FXN, FXYD5, FYCO1, FZD8, GABRA5, GABRA6, GABRP, GAGE10, GAGE12J, GAGE13, GAGE2E, GALE, GALK1, GALR1, GALR3, GAREM1, GAST, GCAT, GCDH, GCM2, GCSAM, GDA, GDAP1L1, GDF15, GDPGP1, GFRAL, GGCX, GGN, GGTA1, GJB4, GJB5, GKN2, GLA, GLI4, GLIPR1L2, GLYAT, GNAS, GNPTAB, GOLGA5, GOLGA6B, GOLGA6L4, GORASP2, GPAT3, GPAT4, GPN1, GPR137C, GPR149, GPR15, GPR33, GPR37L1, GRAMD2B, GRAP, GRAPL, GRIA2, GSAP, GSTA5, GTF2A2, GTF2H5, GTF3C5, GZMH, H1-0, HAAO, HADH, HAP1, HAPLN1, HASPIN, HAUS1, HAX1, HCCS, HDC, HEATR6, HEMK1, HHIPL2, HINT1, HIPK1, HJURP, HMGB3, HMGCL, HNRNPC, HNRNPD, HNRNPH2, HOMEZ, HOXD13, HPF1, HS3ST5, HS3ST6, HSD11B2, HSD17B13, HSD3B1, HTR2C, HTT, IDH3B, IDO1, IDS, IFNA21, IFNA4, IFT25, IGDCC4, IGFBP2, IGSF23, IGSF9B, IL12RB1, IL15RA, IL17C, IL1R2, IL21R, IL26, IL32, IL36RN, IL38, IL40, IMPDH1, IMPG1, INAFM1, INPP4A, INTS15, INTU, IPCEF1, IPMK, IQCF1, IQGAP2, IQUB, IRAK1BP1, ISCU, ITGAE, ITGB6, ITIH1, ITIH2, ITIH3, ITPKC, JAKMIP1, JAML, JMJD6, JPH1, JRK, KCMF1, KCNAB2, KCNIP4, KCNJ10, KCNK9, KCNU1, KDF1, KDM1A, KEAP1, KHDC3L, KIAA1328, KIF21B, KIF27, KIFAP3, KLF8, KLHL13, KLHL42, KLKB1, KNG1, KRABD3, KRAS, KRT26, KRT27, KRT28, KRTAP19-8, KRTAP5-1, KRTAP5-2, KRTAP5-3, KRTCAP2, LACC1, LAD1, LAMB1, LAPTM5, LAS1L, LCN15, LCN8, LCTL, LDB1, LGALS2, LGALS3, LGALS3BP, LGSN, LHCGR, LHX5, LHX9, LIAS, LIPN, LMO7, LONP2, LOX, LRP6, LRRC1, LRRC25, LRRC31, LRRC8B, LRRIQ4, LRRTM3, LRRTM4, LSM5, LUC7L2, LY86, LYPD3, LYPD4, LYPD6B, LYRM7, MAFK, MAGEC2, MAGI2, MAOA, MAP1LC3B, MAP2K6, MAP3K19, MAP4K2, MAP6, MAPK8IP1, MASP1, MASP2, MAT2A, MATK, MBD2, MBD3L2B, MBD3L4, MBD3L5, MCHR2, MCM2, MCM6, MCM7, MCRIP2, MDFI, MEAF6, MED13L, MED19, MEF2C, METTL25, METTL26, METTL2A, MFN2, MICB, MIEF1, MIGA2, MIIP, MIOS, MIS12, MISP, MKRN1, MLLT3, MLYCD, MMP2, MMP25, MNS1, MOG, MOGAT1, MON1B, MOV10L1, MPO, MRGPRD, MRGPRX1, MRGPRX4, MROH5, MROH8, MRPL34, MRPL54, MRPS25, MRPS5, MS4A18, MSC, MSRB1, MTARC2, MTFP1, MTHFD1L, MTHFSD, MTRR, MUC1, MVD, MYCBP2, MYL12A, MYL12B, MYLK, MZB1, MZT1, NABP1, NAGK, NALF1, NANOS1, NAT9, NBAS, NBPF1, NDC80, NDST2, NDUFA8, NDUFB11, NDUFB7, NEURL1, NFASC, NIBAN1, NIBAN2, NLRP3, NMS, NOP56, NOX3, NPM1, NPVF, NR2C1, NRBF2, NRL, NSD2, NSRP1, NUBPL, NUDCD2, NUP62, OCM, ODR4, OLFM4, OOEP, OR10A5, OR11H4, OR11H6, OR11H7, OR13D1, OR2A42, OR2A7, OR2T2, OR2T3, OR4D6, OR4E1, OR4E2, OR4X2, OR52E1, OR52L1, OR56A4, OR5A1, OR7D2, OTOS, OTUD4, OVCH1, OVOL3, OXCT1, OXCT2, OXER1, OXGR1, P2RX3, P4HA2, PABPC1, PAEP, PAGE3, PAGE4, PAICS, PALM2AKAP2, PANX2, PARP1, PAX9, PBX4, PCBD2, PCDHA1, PCDHA2, PCDHA3, PCDHA4, PCLO, PCSK9, PCYOX1, PDE4B, PDE5A, PDE6B, PDE6D, PDS5B, PDZD7, PEX5L, PHAX, PHF6, PHLDB3, PIGM, PIGP, PIGS, PINK1, PIWIL4, PKN2, PLAAT2, PLAAT3, PLCD1, PLD5, PLEK2, PLEKHG7, PLEKHH3, PLET1, PLK1, PLPBP, PMFBP1, PMPCB, PNCK, PNLIP, PNPLA3, POGK, POLDIP3, POLH, POLR1E, POLR1F, POLR2C, POLR2I, POLR2M, POU1F1, PPIB, PPID, PPM1N, PPP1R1A, PPP1R3B, PPP1R8, PPP2R3A, PRDM12, PRDM9, PRDX5, PRKD2, PRL, PRLH, PRLR, PROB1, PROKR2, PROX2, PRPS2, PRR11, PRR15, PRRC1, PRSS27, PSCA, PSMA2, PSMC5, PSMD3, PSMD4, PSMD8, PTGDR, PTH, PTH2R, PTK2B, PTMA, PTPN7, PTPRU, PTS, PWWP2A, PXYLP1, QSER1, RAB11FIP4, RAB27A, RAB29, RAB35, RAB3B, RAB3C, RAB3IP, RAD51AP2, RAD51D, RAE1, RAI1, RAI2, RALB, RAPGEF4, RAX, RAX2, RBAK, RBBP7, RBM10, RBM25, RBM3, RBM48, RBMXL3, RBP5, RBSN, RCOR3, RD3L, RDH5, REEP2, REEP5, REG3A, RELT, RFC3, RFPL4A, RGS6, RHD, RHOJ, RHOT2, RIF1, RIN1, RLIG1, RLIM, RNF139, RNF186, RNF34, RNF6, RNPEPL1, ROBO1, RPAP2, RPL36A, RPL36A-HNRNPH2, RPL3L, RPL9, RPP21, RPP25, RPS23, RPSA, RRM2B, RRP1, RRP12, RRS1, RSF1, RSRP1, RTF1, RTN1, RTN2, RUNX1T1, RUVBL1, S100A11, S100A12, S100A9, SAGE1, SARDH, SAT2, SCAMP4, SCAMP5, SCD, SCGB1D2, SCGB2A2, SCN3B, SCO1, SDCBP, SDHAF3, SEC16B, SEC24B, SEC61A1, SEC61A2, SELENOO, SELENOV, SEMA6D, SERF2, SERPINA2, SERPINB1, SERTM2, SESN2, SETD3, SETD5, SETSIP, SF1, SF3B5, SFRP4, SFRP5, SFXN1, SFXN3, SH2B3, SH2D4A, SH3BGR, SH3GL2, SH3GLB2, SHANK2, SHLD3, SHPRH, SIGLECL1, SIRPG, SIX3, SIX5, SLC13A4, SLC20A1, SLC22A6, SLC25A14, SLC25A21, SLC25A29, SLC25A37, SLC25A4, SLC25A46, SLC2A11, SLC2A14, SLC2A4, SLC2A7, SLC30A7, SLC30A9, SLC31A2, SLC33A1, SLC35D2, SLC35D3, SLC35F1, SLC38A12, SLC41A1, SLC44A5, SLC52A3, SLC6A15, SLC6A17, SLC6A8, SLC7A3, SLCO1C1, SLX4, SMARCD2, SMARCD3, SMIM10L2B, SMIM26, SMIM40, SMIM9, SMLR1, SMPD3, SMURF2, SNAPC4, SNRPG, SNRPN, SNX21, SNX22, SOD2, SON, SP6, SPAG5, SPATA12, SPATA24, SPATA3, SPATA31E1, SPATA33, SPDL1, SPHK2, SPIN3, SPMIP7, SPP1, SPR, SPRED3, SPRTN, SREK1IP1, SRM, SRRM1, SRSF8, SSRP1, ST13, STARD6, STAT4, STAU1, STEAP4, STK31, STK4, STMND1, STOML3, STT3A, STXBP5L, SULF2, SULT1C3, SULT6B1, SUMO3, SUN2, SUPT20H, SUPT20HL1, SUPT7L, SUSD4, SVEP1, SYCE1L, SYCE2, SYCP3, SYDE2, SYT13, TAAR8, TAAR9, TADA1, TAF4, TAF6, TAFA5, TARS1, TAS1R2, TAS2R38, TAS2R7, TAS2R8, TATDN1, TBC1D21, TBC1D22A, TBCB, TBX1, TCEAL4, TCERG1, TCHP, TCP11L2, TDRD15, TENM1, TENT2, TEX46, TEX55, TFAP2B, TFDP1, TFRC, TGFB1, THEMIS, THUMPD1, THUMPD3, THY1, TIGD4, TKT, TLCD2, TLL2, TLN1, TLN2, TMC8, TMCO5A, TMED7, TMEM138, TMEM169, TMEM17, TMEM184A, TMEM185B, TMEM196, TMEM216, TMEM39B, TMEM43, TMEM45B, TMEM68, TMX4, TNFSF13B, TNN, TNNC2, TNNT2, TNXB, TOGARAM2, TOM1L1, TOMM34, TPM2, TPRA1, TRABD, TRAPPC13, TREM1, TRIL, TRIM38, TRIM39, TRIM39-RPP21, TRIM46, TRIM62, TRMT10A, TRMT112, TRMT61A, TRPC3, TRPM2, TRPM6, TRPV6, TSHR, TSPAN33, TSR3, TTC17, TTF1, TTLL13, TTLL7, TUBG2, TYW3, U2SURP, UBE2C, UBE2D4, UBE2V2, UBXN8, UCMA, UGGT1, UNC79, UPK3BL1, URB1, UROC1, USF3, USP17L17, USP17L18, USP17L19, USP17L20, USP17L21, USP17L22, USP17L23, USP3, USP38, USP47, USP6, UTP11, UTP15, UTS2, VAMP8, VANGL2, VASH1, VAV2, VPS13C, VPS35L, VPS37A, VPS50, VPS8, VSIG4, VSTM5, VWA2, WDFY4, WDR4, WDR81, WDR90, WNT2, WTIP, WWC1, XPA, XPC, XRCC6, YBX2, YLPM1, ZBED2, ZBED6, ZBTB1, ZBTB22, ZBTB42, ZC3H11A, ZC3H12A, ZCCHC14, ZDHHC4, ZFP41, ZHX1-C8orf76, ZKSCAN5, ZNF208, ZNF22, ZNF232, ZNF236, ZNF239, ZNF264, ZNF273, ZNF322, ZNF365, ZNF398, ZNF407, ZNF408, ZNF420, ZNF431, ZNF507, ZNF516, ZNF57, ZNF582, ZNF583, ZNF624, ZNF652, ZNF674, ZNF81, ZNF839
